Paper: PMC5124510
Source: Rummagene, which extracts columns of genes from supplementary tables. Genes are given as human symbols even where the study used another organism, and not in the table's order.

Column: v1.xml-Table_4-Target
Genes (8): EP300, NCOR1, NCOA3, KAT2B, NCOR2, NRIP1, MED1, NR0B2
